Source: Rummagene, which extracts columns of genes from supplementary tables. Genes are given as human symbols even where the study used another organism, and not in the table's order.

Genes (107): SHISA4, TBX1, KCNC4, ZNF556, ERMN, OR51E2, DPRX, HPDL, AHRR, PPP2R2B, ADAM22, GPR183, C11orf96, UBALD2, ZNF865, LGI1, DIPK1C, WFDC1, POLR2J, UBALD1, MYH4, ZBED6, MYOD1, RPL28, ZNF358, NDUFA3, GPM6B, MUC3A, RAD23A, C3AR1, HCFC1R1, NPIPB3, SCIMP, ZNF750, HPCAL4, RNF208, CITED4, CYTIP, ACAN, MYH2, MYLK4, ABHD14A, IL32, ATP5F1D, RAB3A, DMRT2, TUBB4A, LDHA, KCNAB1, FEZ2, TLCD3B, AMHR2, MIF, ADAMTS1, POTEF, HSD11B2, ETS2, TUBA4B, MYOCD, PTN, TRIM36, ITGB8, PPP1R16A, NRXN1, H3-5, TMEM52, PLP1, NR1D1, PDE6G, ZNF575, FRK, TBX6, NPNT, PAX1, FCRL3, NPIPB5, GADD45G, SHROOM3, PIK3AP1, PCSK2, NAA80, SPP1, PDE11A, XKR4, TMUB1, ZFHX2, NKAIN1, NNMT, TNFRSF11B, ZNF117, COX6A2, ATP2A1, SLC1A2, LARGE2, CFAP107, TNNI2, TNNT3, PVALB, MYBPH, PTPRZ1, RELN, RHOD, PRKAG3, EIF4EBP3, COL21A1, CHAC1, OXCT1
Column: 12920_2020_767_MOESM2_ESM.xlsx-Cluster2_vs_NGT-Unnamed_3

Genes (263): DNAI7, SH3RF2, PDLIM1, RIPPLY1, PLVAP, ADAMTSL4, TGFBR3L, SULF1, LRRC15, IRX3, ACTG2, SIX2, GALNT12, FAM184B, SLC38A1, SLC24A2, ANKRD53, CDH22, CELSR1, PLSCR3, GAREM2, GCK, RBP4, ARSI, ASPNAT, HK2, GAL3ST3, GPA33, SLC7A10, HYAL1, FFAR4, CADM3, MYBPHL, GRAMD1C, DLGAP2, RYR3, DIRAS1, SNX7, VEGFC, MCRIP1, SMAD6, ARHGAP36, MYH4, NHLH2, AURKA, TNN, PDE11A, SAA1, SPTA1, MAPK15, GNG7, ERCC6L, PPM1K, KBTBD8, REEP6, PNPLA3, DMKN, ELFN1, ANGPTL8, LBP, IGFBP3, SEMA5B, NUP210L, SCGB1D2, SEL1L2, AKR1B15, SOX12, MYH1, RASSF6, CACNA1E, GSTT2, CLTRN, SHISA2, GDA, ASB9, IGFN1, CAMK1G, NANOS1, POTEF, BGN, VAX2, FSIP1, PTPRT, ABCC12, FGF22, CFAP107, NCAPG, GPT, MAP7D2, PPP1R1B, CCR3, KRTAP19-3, CKB, MTHFD2, SOD3, NIM1K, S100A14, LGSN, HPD, CFAP95, SYT13, SLC16A7, CDK18, GRIK2, VSTM2L, STEAP1, DPYSL3, GYS2, HYAL4, SOCS3, ITPKA, WHRN, SACK1B, POSTN, DSP, KRTCAP3, RND1, KCNJ16, STOX1, FCMR, LPL, CBS, PRKAG3, CDH20, DCST1, LRRC7, BTC, PSD2, KLF1, SAA2, SLCO2A1, IL31RA, KCNH4, OIP5, IZUMO4, GPR37, TNFRSF12A, PRR32, ADARB2, BDH1, UNC13C, RUNX1, TSHR, KIF4A, HOXD9, IGSF10, KCNA5, HSPB6, KY, PRRX2, TAFA5, ACTC1, TMSB15A, DEPDC1, STC1, C16orf89, TSPAN19, FOXS1, EFNA2, CA14, CIDEC, CLEC4F, MLF1, LRRC38, PRODH, GCNT2, LRATD1, IRX2, SOCS2, COL1A1, MXRA5, SH2D1B, MINAR1, MUC4, WNT2, SPAM1, GIPR, CCL19, MSTN, KLHL35, TNNI3, BDNF, KLK1, CBLN4, PITPNM1, SYN2, DKK1, NEFM, ACOT11, NME9, KLF15, PTHLH, MYLK4, FNDC10, SNCB, ZNF835, OLIG1, DISP2, XDH, NRARP, LRTM3, MCC, ZNF273, FHL2, SLC26A9, EGR1, CETP, LEFTY2, SOX3, TTPA, PVALB, LIPJ, COL24A1, HTR7, ZNF296, LDHB, FOSB, PLCH1, RGL3, FST, PBK, PPP1R16A, MYH6, FXYD4, LOC441239, PDE1C, OXCT1, GGT7, CCDC160, ATP6V1B1, RNF207, NUDT10, MIF, PCP4L1, GABBR2, COL19A1, ADGRG2, CLDND2, MKRN2OS, PLXNA4, SLC16A10, ZNF682, KLB, C6, SCML2, MROH7, ERBB3, GASK1A, LARGE2, UBASH3B, RGS10, TSPAN8, EIF4EBP3, PFKFB3, HOXB8, AHRR, TCF24, EYA2, SCN1A, LRRC3B, HYCC1, AZGP1, DNAH6
Column: 12920_2020_767_MOESM2_ESM.xlsx-cluster3_vs_NGT-The_complete_list_of_differentially_expressed_genes_in_cluster_3

Genes (263): DEPDC1, ACTC1, MTHFD2, NHLH2, MYH6, MCC, DNAH6, WNT2, ANKRD53, SOX3, SCN1A, HYCC1, TCF24, DPYSL3, GIPR, IL31RA, NUDT10, BGN, FNDC10, LDHB, LRRC7, MROH7, SOD3, MXRA5, PPP1R1B, KCNJ16, LRRC38, TGFBR3L, GPR37, HYAL4, MYLK4, GRIK2, BTC, PLXNA4, LEFTY2, GALNT12, TNN, GYS2, KBTBD8, ACOT11, FFAR4, FST, MIF, MYL12BP2, PRRX2, STOX1, SMAD6, KLHL35, LIPJ, DLGAP2, MUC4, KIF4A, GPA33, IRX2, ZNF273, PSD2, HSPB6, TAFA5, SPAM1, CA14, WHRN, CIDEC, AZGP1, COL24A1, XDH, ZNF682, PVALB, ABCC12, SULF1, GNG7, PTPRT, CADM3, PRODH, NCAPG, IGSF10, SIX2, LRRC3B, GPT, CDK18, REEP6, EIF4EBP3, FSIP1, SLC7A10, LRTM3, DISP2, CLDND2, SCML2, DSP, MINAR1, LPL, GSTT2, IZUMO4, IRX3, PRR32, GASK1A, NANOS1, GABBR2, FCMR, HK2, DCST1, LRATD1, ITPKA, KLF15, GRAMD1C, VAX2, CAMK1G, SEMA5B, PBK, HOXB8, RBP4, COL1A1, NME9, LBP, TNNI3, CCL19, DIRAS1, RND1, IGFBP3, CFAP95, HOXD9, UNC13C, C16orf89, SACK1B, SLC24A2, HPD, VEGFC, RYR3, CBS, OXCT1, PLVAP, MLF1, ADARB2, UBASH3B, PCP4L1, NUP210L, TNFRSF12A, IGFN1, STEAP1, DMKN, EFNA2, SLC16A10, RNF207, PDLIM1, KLB, PITPNM1, ASPNAT, MYH1, ELFN1, CCDC160, ERBB3, COL19A1, MCRIP1, POTEF, PNPLA3, SLC16A7, ATP6V1B1, OIP5, HTR7, GAREM2, DNAI7, SHISA2, KCNH4, SCGB1D2, LRRC15, RUNX1, AKR1B15, FXYD4, LGSN, PDE11A, ACTG2, PLCH1, SPTA1, TSPAN8, GDA, ARSI, SAA1, RGL3, FGF22, PTHLH, PPP1R16A, STC1, DKK1, TMSB15A, CBLN4, SOX12, CACNA1E, NEFM, BDH1, POSTN, ZNF835, MYBPHL, CDH22, HYAL1, GAL3ST3, ADGRG2, SYN2, FOXS1, KLK1, LARGE2, CLEC4F, PFKFB3, SH2D1B, RGS10, ADAMTSL4, KY, CDH20, KRTAP19-3, ERCC6L, AHRR, CETP, FOSB, ASB9, ARHGAP36, SYT13, SOCS3, MYH4, ZNF296, KCNA5, PRKAG3, BDNF, NIM1K, KLF1, CLTRN, SEL1L2, PDE1C, CFAP107, SLC26A9, RIPPLY1, MKRN2OS, OLIG1, C6, PLSCR3, GCNT2, FAM184B, SLC38A1, CCR3, FHL2, NRARP, MSTN, GGT7, CKB, TSPAN19, SLCO2A1, EYA2, SNX7, SAA2, AURKA, EGR1, SNCB, TTPA, KRTCAP3, RASSF6, ANGPTL8, SOCS2, VSTM2L, GCK, TSHR, PPM1K, SH3RF2, CELSR1, MAPK15, MAP7D2, S100A14
Column: 12920_2020_767_MOESM2_ESM.xlsx-cluster3_vs_NGT-Unnamed_3

Genes (16): LRMDA, CCDC136, ADARB2, CDH20, FGFBP3, NPR3, CERK, RUFY1, MAFB, E2F8, SLC1A2, CDHR1, DOCK4, ETV5, CDCA5, FLRT3
Column: 12920_2020_767_MOESM2_ESM.xlsx-top-ranked_genes-Ensembl_ID

Genes (193): RETREG3, CIBAR1, ARNT2, PSAP, ANK2, C6orf89, ITGA1, RNF150, FAM174B, PDE11A, MAFB, NPR3, NCOA7, DLG4, ETV5, MYF6, MTARC2, FRMPD4, C6orf163, FAM241A, CA14, TRPC4AP, MCC, ASTN2, TAF8, LRMDA, FBXO42, RNF144A, COQ8A, PLCH1, XDH, WWTR1, STS, ZNF750, SCN5A, CISD1, CENPV, TMEM140, TMSB15A, PHKA2, FRMD7, BCL2L13, PDE1C, ZNF212, HACD1, FLRT3, TIMCC, CFAP95, ACADL, MPC1, EDN3, CYB561A3, PPFIBP1, TMEM106C, TUB, VAMP5, CDIN1, ABHD18, TRMT9B, RXRB, RUFY1, SLC43A2, BLTP1, DCDC2, CANT1, ZNF273, LGSN, KIAA0513, PABPC4L, PREX2, COX20, RWDD1, FXYD4, UBN1, OXNAD1, SDHAF3, CHCHD7, IGFN1, SCN1A, MINAR1, PIGA, TMEM233, KDM4A, CHMP1B, SPIN1, FST, CDH20, ESR1, NAA40, H3-5, ZNF711, PUDP, KY, SDHAF4, DDB1, NDUFAF2, GASK1A, FRZB, FBXO31, SYDE2, CCDC136, GEMIN4, LTO1, BDH1, CHAC1, CERK, SEC61A1, HK2, ADAMTS17, CDKN1A, PLAAT3, LOC441239, ALG1, SPP1, CHRNA1, GYS2, SLC35F6, ETS2, GRIK2, GUCY1A2, MAST3, PNPLA4, ARHGEF3, ZC2HC1A, ADAMTSL3, SLC7A6, DGKE, WDR59, LRRC38, NIT1, LRTM3, CDCA5, SLC1A2, MAP7D2, SPR, ERFE, TADA2B, CHRDL2, ID1, SPX, BMPER, DOCK4, ADARB2, ZRSR2, CRYBG3, AURKA, FGFBP3, ANKRD36B, PPM1K, STOX1, FOSB, CDHR1, NFIB, TRIM38, DIPK2B, HIGD1A, KREMEN1, H1-2, FAM184B, SEL1L2, IP6K1, SMS, ERBB3, PCDH19, ZFYVE1, KRTCAP3, IRF2, GPR37, DNM3, LRRC30, SH3BGRL2, ASB9, EYA2, FHL2, MECOM, HOXA13, FGF22, RASAL2, PAPLN, PDE8A, SMPX, LARGE2, SLC16A12, E2F8, INKA2, GRAMD1C, NCAPG, TRIM32, DIPK1C, AHRR, PLA2G15, CSTF1, QPRT
Column: 12920_2020_767_MOESM2_ESM.xlsx-DEgs_NGT_vs_T2D-The_complete_list_of_differentially_expressed_genes_in_all_T2D_patients_vs_healthy_group

Genes (190): MYF6, PREX2, ASTN2, ZRSR2, HACD1, ERBB3, OXNAD1, CRYBG3, LRMDA, FLRT3, PPM1K, CYB561A3, DNM3, E2F8, NCAPG, MINAR1, FOSB, GPR37, FXYD4, MCC, COQ8A, CISD1, CHMP1B, LRRC30, BLTP1, ADAMTS17, ZFYVE1, BDH1, ERFE, NPR3, SPX, ADAMTSL3, WWTR1, TRIM32, CHAC1, PUDP, PSAP, RNF150, LRTM3, ARHGEF3, NFIB, CIBAR1, ETV5, COX20, FGF22, MAFB, KY, PLAAT3, PCDH19, CHRNA1, ANK2, ACADL, DGKE, FRMPD4, IP6K1, STOX1, EYA2, FRZB, LRRC38, CANT1, RXRB, LTO1, UBN1, CDHR1, FAM184B, ARNT2, PAPLN, SMPX, CENPV, MAP7D2, TRMT9B, TMEM233, PLA2G15, CHRDL2, ADARB2, GYS2, AHRR, NAA40, FAM241A, PIGA, FHL2, TUB, CDKN1A, ZNF750, SLC7A6, LARGE2, GRIK2, BMPER, ETS2, SH3BGRL2, BCL2L13, SCN1A, TAF8, ZC2HC1A, SYDE2, TMEM106C, CSTF1, DLG4, TMEM140, TIMCC, PPFIBP1, STS, DOCK4, CFAP95, CDH20, HOXA13, RNF144A, DIPK1C, TADA2B, DCDC2, HIGD1A, FST, FRMD7, C6orf163, SPIN1, GASK1A, AURKA, ABHD18, FBXO42, PDE11A, SDHAF3, ZNF711, SEL1L2, MPC1, DDB1, H3-5, H1-2, PABPC4L, TMSB15A, NIT1, INKA2, PDE1C, DIPK2B, EDN3, GEMIN4, C6orf89, SCN5A, IGFN1, KDM4A, LGSN, NDUFAF2, MAST3, SPR, FBXO31, GRAMD1C, ZNF273, RUFY1, ASB9, RASAL2, FAM174B, PLCH1, ITGA1, RETREG3, CA14, SLC1A2, KRTCAP3, VAMP5, SMS, NCOA7, ALG1, SLC16A12, SEC61A1, KIAA0513, PNPLA4, XDH, SPP1, ZNF212, MECOM, CDCA5, QPRT, PHKA2, CERK, SLC43A2, FGFBP3, HK2, CHCHD7, GUCY1A2, PDE8A, TRIM38, ANKRD36B, SLC35F6, KREMEN1, RWDD1, TRPC4AP, CCDC136, CDIN1, ESR1, IRF2, SDHAF4, WDR59
Column: 12920_2020_767_MOESM2_ESM.xlsx-DEgs_NGT_vs_T2D-Unnamed_3

Paper: PMC7444195 (part 2 of 2)
